Paper: PMC12729191 (part 1 of 3)
Source: Rummagene, which extracts columns of genes from supplementary tables. Genes are given as human symbols even where the study used another organism, and not in the table's order.

Column: 13046_2025_3568_MOESM7_ESM.xlsx-Down-regulated_DEGs-GSE10810-Down_n_813
Genes (798): ABCA1, ABCA5, ABCA6, ABCA8, ABCA9, ABCC6, ABHD5, ABI3BP, ABLIM1, ABLIM3, ACACB, ACADL, ACAT1, ACKR1, ACKR3, ACO1, ACSL1, ACSL5, ACSM5, ACSS2, ACSS3, ACTG2, ACVR1C, ADAM33, ADAMTS1, ADAMTS5, ADAMTS9, ADCY4, ADCY6, ADD3, ADGRA2, ADGRF5, ADGRL4, ADH1B, ADH1C, ADHFE1, ADIPOQ, ADIRF, ADM, ADRA2A, ADRB1, ADRB2, AFAP1L1, AGPAT2, AGTR1, AHNAK, AIF1L, AIFM2, AKAP12, AKAP19, AKR1C1, AKR1C2, AKR1C3, ALDH1A1, ALDH1A3, ALDH1L1, ALDH2, ALDH4A1, ALDOC, AMOTL1, AMOTL2, ANGPT1, ANGPTL1, ANGPTL2, ANGPTL4, ANK2, ANKDD1A, ANKRD29, ANKRD35, ANKRD40, ANO6, ANXA1, ANXA3, AOC3, AOX1, APBB1IP, APCDD1, APOD, APOL6, APOLD1, AQP1, ARAP3, ARHGAP20, ARHGAP21, ARHGAP24, ARHGAP31, ARHGAP6, ARHGEF15, ARHGEF40, ARHGEF6, ARID5B, ASPA, ASPH, ASPNAT, ASS1, ATOH8, ATP1A2, ATP2B4, AVPI1, AVPR1A, AXIN2, BBOX1, BCL2L2, BCL6, BHLHE41, BHMT2, BIN1, BMP6, BOC, BOK, C11orf96, C14orf180, C16orf89, C19orf12, C1QTNF1, C1S, C1orf115, C2CD2, C3, C7, CA4, CACHD1, CACNA2D1, CALB2, CAPN6, CARD6, CASQ2, CAT, CAV1, CAV2, CAVIN1, CAVIN2, CBX7, CCDC178, CCDC3, CCDC69, CCDC71L, CCDC80, CCDC82, CCL13, CCL21, CCL28, CCL8, CCM2L, CCN5, CCND2, CD209, CD248, CD300LG, CD34, CD36, CD99L2, CDC42BPB, CDH5, CDKN1C, CDKN2B, CDKN2C, CDO1, CDON, CEBPA, CELF2, CEP112, CEP126, CES1, CFD, CFH, CFI, CFL2, CHL1, CHRDL1, CHST3, CIDEA, CIDEC, CKMT2, CLDN11, CLDN5, CLDN8, CLIC2, CLIC5, CLIP4, CLMP, CLU, CNN1, CNRIP1, COBLL1, COL14A1, COL15A1, COL4A2, COL6A6, COLEC12, COQ8A, CORO2B, COX7A1, CPE, CPED1, CPM, CPNE2, CPXM2, CRIM1, CRTAP, CRYAB, CRYBG3, CSGALNACT1, CUTC, CX3CL1, CXCL2, CYGB, CYP26B1, CYP4B1, CYYR1, DAAM2, DAB2, DCBLD2, DCLK1, DCUN1D3, DDR2, DEFB132, DEPP1, DGAT2, DHDDS, DHRS3, DIPK1A, DIPK2B, DIXDC1, DLC1, DMD, DNAJB4, DNASE1L3, DOCK11, DOCK6, DPT, DPYSL2, DST, DTX1, DUSP1, DUSP6, EBF1, EBF2, EBF3, ECHDC1, ECHDC3, ECRG4, ECSCR, EDNRB, EFEMP1, EGFL6, EGFLAM, EGR1, ELMOD3, EMCN, EMILIN2, EMP1, ENPEP, ENPP2, ENTREP1, EOGT, EPAS1, EPB41L1, EPB41L2, EPB41L4B, EPDR1, EPHX1, EPS8, ESAM, ESYT1, ETFB, ETS2, EZH1, F13A1, F3, F8, FABP4, FABP5, FADS3, FAH, FAM107A, FAM13A, FAM13C, FAM149A, FAM162B, FAM171A1, FAM43A, FAT1, FAXDC2, FBLN2, FBLN5, FBN1, FERMT2, FEZ1, FGD5, FGF1, FGF2, FGF7, FGFBP2, FHL1, FIGN, FILIP1L, FLT1, FMO2, FMOD, FOLR1, FOLR2, FOS, FOSB, FOXN2, FOXO1, FOXP2, FRMD3, FSTL1, FXYD1, FXYD6, FYN, FZD4, FZD5, G0S2, GABRP, GALNT15, GALNT16, GAS1, GBE1, GDPD5, GGTA1, GHR, GIMAP6, GIMAP7, GIMAP8, GLDN, GLYAT, GNAI1, GNAL, GNG11, GNG2, GPAM, GPATCH11, GPC3, GPD1, GPIHBP1, GPM6B, GPR146, GPR34, GPRASP1, GPRC5B, GPX3, GSN, GSPT2, GSTM5, GULP1, GYG2, GYPC, HACD2, HADH, HBB, HCAR3, HINT3, HLF, HOOK2, HOXA3, HOXA5, HOXD4, HRCT1, HSD11B1, HSD17B11, HSDL2, HSPA12A, HSPA12B, HSPB2, HSPB6, HSPB7, HSPB8, HYCC1, ICAM2, ID1, ID4, IGF1, IGFBP6, IGSF10, IL11RA, IL17RD, IL33, IL6, INHBB, INMT, IRS1, IRS2, IRX1, ISM1, ITGA7, ITGA9, ITGB1BP1, ITIH5, ITM2A, ITSN1, JADE1, JAM2, KANK1, KANK2, KANK3, KANK4, KAT2B, KATNAL1, KCNAB1, KCNIP2, KCNJ8, KDR, KIT, KLB, KLF11, KLF15, KLF2, KLF4, KLF8, KLF9, KLHDC8B, KLHL13, KLHL21, KLHL29, KLHL31, KRT14, KRT15, KRT5, LAMA2, LAMA3, LAMA4, LAMC1, LARP6, LDB2, LDHB, LEP, LGALS12, LHFPL6, LHX6, LIFR, LILRB5, LIMCH1, LIPE, LIX1L, LMO2, LMO3, LMOD1, LPAR1, LPL, LRRN3, LRRN4CL, LYVE1, MAF, MAMDC2, MAN1A1, MAOA, MAOB, MAP1B, MAP7D1, MAPK10, MATN2, MBNL2, MBNL3, MCAM, MDFIC, ME1, MECOM, MEDAG, MEIS1, MEIS2, MEOX1, MEOX2, MESP1, MEST, MET, MFAP4, MFAP5, MGLL, MGST1, MID1, MMD, MME, MMRN2, MOB3B, MOCS1, MPEG1, MRAP, MRC1, MRGPRF, MSX1, MT1M, MT1X, MTURN, MXRA7, MYCT1, MYH11, MYL9, MYLK, MYMX, NACC2, NATD1, NAV2, NCALD, NCOA7, NDN, NDRG2, NEGR1, NES, NFIA, NFIB, NFIX, NID1, NIPSNAP3B, NMB, NMNAT2, NMT2, NOTCH4, NOVA1, NPR1, NPR2, NPR3, NPY1R, NPY5R, NR3C1, NR3C2, NRN1, NT5E, NTRK2, NUAK1, NUDT7, OGN, OLFML1, OLFML2A, OPTN, OSBPL1A, OSR1, OXCT1, OXTR, P2RY14, PALM, PALMD, PAMR1, PARD3B, PARVA, PC, PCDH18, PCDH9, PCK1, PCOLCE2, PCSK5, PCYOX1, PDE2A, PDE3B, PDE8B, PDGFD, PDGFRA, PDGFRL, PDK4, PDZD2, PDZRN3, PEAR1, PECAM1, PECR, PELI2, PEMT, PFKFB1, PFKFB3, PGM1, PGM5, PHGDH, PHLDB2, PID1, PIGR, PIK3R1, PKD2, PKDCC, PLA2G2A, PLA2G4A, PLAAT3, PLAAT5, PLAC9, PLAGL1, PLD1, PLEKHH2, PLIN1, PLIN4, PLPP1, PLPP3, PLSCR4, PLTP, PLXNA4, PNPLA2, PODN, PPARG, PPL, PPP1R12B, PPP1R14A, PPP1R16B, PPP1R1A, PPP1R1B, PPP2R1B, PRELP, PRICKLE2, PRIMA1, PRKAR2B, PROS1, PRXL2A, PTCH1, PTGER3, PTGER4, PTGIS, PTGS2, PTN, PTPRB, PTPRM, PTPRS, PTX3, PXDC1, PYGL, RAPGEF3, RARRES2, RASD1, RASGRF2, RASIP1, RBMS1, RBMS2, RBMS3, RBP4, RBP7, RBPMS, RBPMS2, RCAN1, RCAN2, RECK, RELN, RERE, RERGL, RETSAT, RFTN1, RGCC, RGL1, RGMA, RGN, RGS2, RGS5, RHOJ, RHOU, RNASE1, RNASE4, RND3, RNF125, RNF150, RNF157, ROBO4, ROCK2, RRAGD, RRAS, RRAS2, RSPO3, RTN3, S100A4, S100B, S1PR1, SAMD4A, SAMD5, SASH1, SBF2, SCARA5, SCD, SCN4B, SEC62, SELP, SEMA3G, SEMA6D, SERPINF1, SERPING1, SFRP1, SGCE, SGCG, SH3BGRL2, SH3GLB1, SHANK3, SHE, SIK2, SLC16A2, SLC16A7, SLC19A3, SLC35G2, SLC4A4, SLC7A10, SLC9A9, SLIT3, SMAD6, SMAD9, SMIM3, SNCA, SNCG, SNN, SNX21, SOBP, SOCS2, SOD3, SOSTDC1, SOX10, SOX5, SOX7, SPARCL1, SPRY1, SPRY2, SPTBN1, SPX, SRPX, SSPN, STARD9, STAT5A, STEAP1, STON1, STXBP1, SVEP1, SYN2, SYNM, SYNPO, SYNPO2, TBC1D2B, TBX15, TCEAL7, TCF7L1, TEAD1, TEF, TEK, TF, TFPI, TFPI2, TGFBR2, TGFBR3, THBS4, THRB, THRSP, TIE1, TIMP4, TKT, TLCD2, TLE1, TLN2, TM4SF18, TM7SF2, TMEM100, TMEM132C, TMEM135, TMEM140, TMEM170B, TMEM220, TMEM237, TMEM273, TMEM37, TMEM47, TMEM64, TMOD1, TMT1A, TMTC1, TNFRSF21, TNIP1, TNMD, TNS1, TNS2, TP63, TPPP3, TRARG1, TRIM2, TSPAN3, TSPAN7, TSPAN8, TTC28, TTC7B, TUBB2A, TUBB6, TWIST1, TWIST2, TXNIP, TYRO3, UGP2, USP53, UST, UTRN, VEGFB, VGLL3, VIM, VIT, VKORC1L1, VLDLR, VSIG4, VWF, WASF3, WIF1, XG, ZBTB16, ZBTB20, ZC3H12C, ZCCHC24, ZEB1, ZEB2, ZFP36, ZFPM2, ZNF106, ZNF423, ZNF503

Column: 13046_2025_3568_MOESM7_ESM.xlsx-Down-regulated_DEGs-GSE21422-Down_n_884
Genes (842): AASS, ABCA5, ABCA6, ABCA9, ABCD4, ABHD14B, ABL1, ABLIM1, ABLIM3, ACADL, ACADVL, ACKR1, ACKR4, ACO1, ACSL1, ACSS2, ACTG2, ACVR1C, ADAM33, ADAMTS1, ADAMTS5, ADCY4, ADCY6, ADD3, ADGRA2, ADGRF5, ADGRL4, ADH1B, ADH1C, ADIPOQ, ADIRF, ADORA1, ADRA2A, ADRB2, AGPAT2, AGTR1, AIFM2, AK3, AKAP11, AKAP7, AKR1C2, AKR1C3, AKT3, ALAD, ALDH1L1, ALDH2, ALDH6A1, ALDH9A1, ALDOC, AMOTL1, AMOTL2, AMT, ANG, ANGPTL1, ANGPTL2, ANK2, ANKRD29, ANKRD35, ANO6, ANXA1, AOC3, APCDD1, APOD, APOL6, AQP1, ARB2A, ARHGAP21, ARHGAP23, ARHGAP24, ARHGAP31, ARHGAP6, ARHGEF15, ARHGEF28, ARHGEF4, ARHGEF40, ARHGEF6, ARMCX1, ASB1, ASPA, ASPNAT, ATP8B4, AVPI1, BACE1, BBS12, BCKDHB, BCL6, BHLHE22, BHLHE41, BHMT2, BICC1, BIN1, BLCAP, BMP2, BNC2, BNIP3L, BOC, BOK, BST1, BTNL9, C14orf180, C19orf12, C1QTNF1, C1R, C1RL, C1orf115, C2CD2, C3, C7, C8orf88, CA3, CA4, CALB2, CALCOCO1, CAMTA2, CAPN3, CAPN6, CARD6, CAT, CAV1, CAV2, CAVIN1, CAVIN2, CAVIN3, CBX7, CCBE1, CCDC178, CCDC3, CCDC50, CCDC69, CCDC8, CCDC80, CCDC93, CCN5, CD248, CD300LG, CD34, CD36, CDC14B, CDC42EP5, CDH5, CDKN1C, CDKN2C, CDO1, CEBPA, CEP85L, CERT1, CES1, CES2, CFAP300, CFD, CFH, CFL2, CHD9, CHL1, CHRDL1, CHST7, CHURC1, CIBAR1, CIDEA, CIDEC, CKMT2, CLDN5, CLEC14A, CLEC1A, CLIC5, CLMP, CNN1, CNRIP1, COBLL1, COL14A1, COL15A1, COL16A1, COL4A2, COL6A1, COL6A6, COPZ2, COQ8A, CORO2B, COX4I2, COX7A1, CPEB1, CPM, CPNE8, CPS1, CRBN, CRIM1, CRK, CRTC3, CRY2, CRYAB, CRYBG3, CRYZL1, CSDE1, CSN1S1, CSNK2A2, CTDSP1, CTNNAL1, CTSG, CXCL12, CXCL14, CYP26B1, CYYR1, DAAM2, DAB2IP, DCLK1, DCN, DCUN1D3, DDR2, DDX19B, DEFB132, DENND2A, DENND2C, DENND5A, DEPP1, DGAT2, DHRS3, DIAPH2, DIS3, DLC1, DMAC1, DMD, DMRT2, DMRT3, DNAAF9, DNAJB4, DNM1, DOCK11, DORIP1, DPT, DPYSL2, DSEL, DTX1, DUSP22, DUSP3, DUSP7, EBF1, EBF2, ECHDC1, ECM2, ECPAS, ECRG4, ECSCR, EDNRB, EFEMP1, EFEMP2, EGFLAM, EGR1, EHBP1, EHHADH, EIF4E3, ELMOD3, EMCN, EML1, EMP1, ENPP2, EOGT, EPAS1, EPB41L2, EPHA4, EPHX1, EPHX2, EPS15, ESAM, ESD, ESYT1, ETFB, ETS2, EVA1C, EZH1, F13A1, F3, F8, FABP4, FABP5, FADS3, FAHD2A, FAM107A, FAM13C, FAM149A, FAM162B, FAM168B, FAM171A1, FAM228A, FAM228B, FAT4, FAXDC2, FBLN1, FBLN2, FBLN5, FBXL3, FBXO17, FEZ1, FEZ2, FGD4, FGF2, FGFBP2, FHL1, FHOD3, FILIP1, FLI1, FMNL2, FMO2, FOLR2, FOXO1, FOXO3, FREM1, FRMD3, FRMD4B, FSTL1, FXYD1, FYN, FZD4, G0S2, GABARAPL1, GALNT15, GALNT16, GAS6, GAS7, GBE1, GDF10, GGTA1, GHR, GIMAP1, GIMAP6, GIMAP8, GIPC2, GJA4, GLDN, GLIPR2, GLYAT, GNAI1, GNG11, GOLGA8N, GPAM, GPAT3, GPBAR1, GPC3, GPIHBP1, GPR146, GPR34, GPRASP1, GPX3, GSN, GSTM5, GTF2H1, GTF2H5, GULP1, GYG2, GYPC, HABP4, HADH, HCAR3, HGF, HIF3A, HLA-E, HLF, HMCN1, HOXA10, HOXA4, HOXA5, HOXA7, HOXD8, HRCT1, HRH1, HSPA12A, HSPA12B, HSPB2, HSPB6, HSPB7, HTR2B, HTRA1, ICAM2, ID4, IFFO1, IFTAP, IGDCC4, IGF1, IGFBP6, IGIP, IGSF10, IL33, IL6R, INHBB, INMT, INPP1, IPO5, IRS2, IRX1, ISLR, ITGA1, ITGA7, ITGB1BP1, ITGB5, ITIH5, ITM2A, JADE1, JAM2, JAM3, JAZF1, JCAD, JDP2, KANK1, KANK3, KANK4, KAT2B, KCNB1, KCND2, KCNJ2, KCNT2, KCTD12, KDR, KDSR, KIF1C, KL, KLHDC1, KLHDC8B, KLHL21, L3HYPDH, LAMA2, LAMA4, LAMB1, LAMB2, LAMC1, LARP6, LDB2, LDHB, LEP, LETMD1, LGALS12, LHFPL6, LHX6, LIAS, LIFR, LILRB5, LIMS2, LIPE, LIPT1, LIX1L, LMBRD1, LMO2, LMOD1, LPAR1, LPL, LRFN5, LRRC17, LRRC2, LRRC37A2, LRRC8C, LRRN3, LRRN4CL, LTBP4, LVRN, LYRM7, LYVE1, MAMDC2, MAN2C1, MAOA, MAP1LC3C, MATN2, MDFIC, MEIS2, MEOX1, MEOX2, MEST, MET, MFAP4, MFGE8, MGLL, MICU3, MID1, MMD, MME, MMP28, MMRN2, MOB3C, MPDZ, MPHOSPH8, MPPED2, MRAP, MRAS, MRC1, MRGPRF, MSX1, MT1M, MTHFD1, MTRES1, MTURN, MXRA7, MXRA8, MYEOV, MYL9, MYMX, MYO1C, MYOM1, MYRIP, NAALADL1, NACAD, NACC2, NAP1L5, NAV3, NDN, NDRG2, NEK7, NEURL1B, NEXN, NFIB, NFU1, NHLRC3, NIPSNAP3B, NISCH, NLGN1, NMB, NOSTRIN, NOTCH4, NOVA1, NPR1, NPR2, NPR3, NPY1R, NR1D2, NR2F2, NR3C1, NRN1, NT5E, NUAK1, NYNRIN, OAF, OGN, OLFM1, OLFML1, OLFML2A, OLFML3, OMD, OSR1, P2RY14, P3H2, PAK3, PALMD, PAM, PAMR1, PAPLN, PC, PCCA, PCDH18, PCDH19, PCDHB14, PCGF5, PCK1, PCOLCE2, PCSK5, PCYOX1, PDE2A, PDGFC, PDGFD, PDGFRB, PDHA1, PDK4, PDLIM1, PDZD2, PEAR1, PELI2, PER2, PEX3, PFKFB3, PHLDA3, PHYHD1, PHYKPL, PID1, PIGZ, PIK3R1, PJA1, PJA2, PKD2, PKN3, PLAAT3, PLAAT5, PLAC9, PLAGL1, PLCL2, PLEKHA4, PLEKHF1, PLEKHH2, PLIN1, PLIN4, PLP1, PLPP1, PLPP3, PLPP7, PLPPR4, PLS3, PLSCR4, PLTP, PMM1, PNPLA2, POLR3GL, POU2AF3, POU6F1, PPARG, PPL, PPM1L, PPM1M, PPP1R14A, PPP1R1A, PPP3CB, PRDM6, PRDX6, PRELP, PRICKLE2, PRIMA1, PRKAR2B, PRNP, PROS1, PRR5, PRRG1, PRTFDC1, PTAR1, PTGIS, PTPRG, PTPRM, PURA, PXK, PYGL, QTMAN, RAB11FIP2, RAMP2, RAMP3, RAPGEF3, RARRES2, RASIP1, RASL12, RBFOX2, RBMS1, RBP4, RBP7, RBPJ, RBPMS2, RCAN2, RDH5, RETSAT, REV3L, RFLNB, RGCC, RGL1, RGMA, RGN, RGS5, RHOJ, RILPL2, RIPOR3, RNASE1, RNASE4, RNF150, RNF180, RNF38, RNPC3, ROBO3, RPH3AL, RRAS, RRAS2, RSPO3, RTN1, RUFY3, RUNDC3B, RWDD2B, S100A4, S1PR1, SACS, SAMD4A, SAMD8, SASH1, SAT2, SATB1, SAV1, SBF2, SCAPER, SCARB1, SCN3A, SCN4B, SEC62, SELENBP1, SELENOP, SELP, SEMA3G, SERINC1, SERPINF1, SERPING1, SESN1, SETBP1, SGCG, SH3BGRL2, SH3GLB1, SH3KBP1, SH3RF3, SHANK3, SHE, SIDT2, SIK2, SKI, SLC16A7, SLC19A3, SLC25A20, SLC27A1, SLC7A10, SLC9A9, SLIT2, SLIT3, SLK, SMARCA2, SMIM3, SMOC2, SMYD4, SNX21, SNX33, SNX6, SOCS5, SOD3, SOX17, SPARCL1, SPART, SPATA18, SPATS2L, SPMIP4, SPRY2, SPTAN1, SPTBN1, SRPX, SSBP2, ST3GAL6, ST6GALNAC6, STARD13, STARD8, STAT5A, STAT6, STON1, STOX2, STX11, STX12, STXBP1, SUCLA2, SUCLG1, SVEP1, SYNE1, SYNM, SYNPO, SYNPO2, TACC1, TBC1D13, TBC1D2B, TBC1D4, TBX15, TCEAL7, TCF4, TCF7L2, TEK, TENT5A, TESC, TF, TFPI, TGFB1I1, TGFBR3, THRSP, THSD7B, THYN1, TIMP4, TINAGL1, TLE4, TLN1, TLN2, TLR3, TM4SF18, TMEM100, TMEM117, TMEM132C, TMEM170B, TMEM204, TMEM220, TMEM37, TMEM42, TMEM47, TMT1A, TMTC1, TNFRSF10B, TNFRSF1A, TNIP1, TNMD, TNN, TNPO1, TNRC6B, TNS2, TOB2, TPPP3, TPST1, TRARG1, TRIM56, TRIM6, TRPC1, TSC1, TSLP, TSPAN18, TSPAN4, TSPAN7, TTC28, TTC7B, TUBB6, TWIST1, TXNIP, UBXN2A, UGP2, UNC119B, VAMP3, VGLL3, VIT, VPS13A, VPS36, VWF, WASF1, WASF2, WASF3, WBP4, WDPCP, WDR36, XG, YBX3, ZBED3, ZBTB16, ZBTB20, ZBTB34, ZBTB4, ZBTB47, ZC3H6, ZCCHC24, ZEB2, ZFPM2, ZFYVE1, ZNF106, ZNF219, ZNF395, ZNF423, ZNF521, ZNF573, ZNF658, ZNF677

Column: 13046_2025_3568_MOESM7_ESM.xlsx-Down-regulated_DEGs-GSE54002-Down_n_843
Genes (797): AASS, ABCA5, ABCB1, ABCG2, ABHD13, ABTB3, ACADSB, ACSL5, ACTA2, ACTG2, ADAM28, ADAMTS1, ADD3, ADGRL3, ADRB2, AFAP1L2, AFP, AHR, AK5, AKT3, ALDH1A3, ALKAL2, AMIGO2, AMOTL1, AMOTL2, AMT, ANGPTL4, ANGPTL7, ANKRD29, ANKRD35, ANKRD36, ANKRD6, ANPEP, ANXA1, ANXA3, APCDD1, APCDD1L, ARHGAP18, ARHGAP19, ARHGAP36, ARHGEF28, ARHGEF37, ARHGEF6, ARID5A, ARL4A, ARL4C, ARMCX1, ARMCX4, ARRDC3, ARRDC4, ATL1, ATP10D, AUTS2, BACH1, BACH2, BBOX1, BBS2, BCL10, BCL11A, BCL11B, BDH2, BEX2, BEX4, BEX5, BHLHE41, BICC1, BMP5, BNC1, BOC, BTBD3, BTG1, C10orf90, C1orf116, C1orf21, C3, C4BPA, C8orf88, C9orf72, CA2, CA3, CACHD1, CAMK2N1, CAMTA1, CAND2, CAPN3, CAPZA3, CARD6, CASP1, CAV1, CAV2, CBX7, CCDC8, CCDC9B, CCL28, CCN1, CCN2, CCNB1IP1, CCNL1, CCT6B, CD14, CD200, CD69, CDC14A, CDC14B, CDC42EP3, CDC42EP5, CDCA7L, CDH12, CDH13, CDH3, CDKN1C, CDO1, CELF5, CENPV, CEP85L, CFAP96, CFI, CFL2, CHD9, CHI3L1, CHI3L2, CHL1, CHN1, CHPT1, CHST9, CIRBP, CITED1, CLCA4, CLDN10, CLDN8, CLIP1, CLMN, CLMP, CLTRN, CLYBL, CMTM7, CMYA5, CNN1, CNTN3, CNTN4, COL14A1, COL16A1, COL17A1, COL7A1, COX7A1, CPS1, CREB5, CRIM1, CRISPLD1, CRYAB, CRYBG1, CRYBG3, CSN1S1, CSN3, CSRNP1, CSRP1, CSRP2, CSTA, CX3CL1, CXCL14, CYP26A1, CYYR1, DAB2IP, DCAF1, DCDC2, DCT, DDX19B, DDX5, DEFB1, DENND2B, DENND2C, DEPTOR, DGKI, DIPK2A, DIRAS2, DIRAS3, DKK3, DLL1, DMD, DMKN, DNAJB4, DOCK8, DORIP1, DPY19L2, DPYSL2, DSC1, DSC2, DSC3, DSEL, DSG1, DUSP1, DUSP2, DUSP4, DUSP6, ECHDC1, ECRG4, EDN3, EFEMP1, EFNB2, EFNB3, EGF, EGR1, EGR2, EGR3, EHF, EIF1, EIF4E3, ELAC1, ELAPOR1, ELF3, ELF5, EMC3, EMP1, ENTREP1, EOGT, EPDR1, EPHA2, EPS8, ERICH3, ESRRG, ETS2, EVA1C, EYA2, F3, FABP4, FABP7, FAM13B, FAM171A1, FAM171B, FAM20C, FAM221A, FAM3B, FAM3D, FAS, FASTKD2, FAT1, FAT2, FAXDC2, FBXO2, FBXO32, FBXW7, FCGBP, FDCSP, FERMT1, FEZ1, FGD4, FGFBP1, FGFR2, FHL2, FHOD3, FIBIN, FKBP1B, FMO2, FNDC3A, FOLR1, FOS, FOSB, FOXC1, FOXO1, FOXQ1, FRMD4B, FRMD6, FRZB, FTO, FZD3, FZD7, GABRP, GAS2, GATA6, GBP2, GEM, GGTA1, GHR, GIPC2, GLIPR1, GLIPR2, GMPR, GNAI1, GNL3, GNRH1, GOLGA8A, GOLGA8N, GPAT3, GPM6B, GPR34, GPR87, GPRASP1, GRAMD1C, GRAMD2A, GRAMD2B, GSPT2, GSTM1, GSTM2, GSTO2, GSTP1, GUCY1A1, GULP1, HACE1, HEPACAM2, HEY2, HLF, HMGCS2, HOMER2, HOXA1, HOXA2, HOXA4, HOXA5, HOXA7, HS3ST4, HSD17B2, HSPA4L, HSPB8, ID4, IFFO2, IFI16, IGF2BP2, IGFBP6, IGSF1, IL17RD, IL1R1, IL20RA, IL33, IMMP2L, INAFM2, INHBB, INPP1, INPP4B, INTS6L, IQCN, IQGAP2, IRS1, IRS2, IRX1, IRX4, ITGA6, ITM2A, ITPR1, ITPR2, ITPRIPL1, JAG2, JAM3, JAZF1, JCHAIN, JMJD1C, JUN, KANK1, KAT2B, KCNH8, KCNJ16, KCNJ2, KCNJ8, KCNN4, KCTD12, KCTD9, KIT, KLF10, KLF5, KLF6, KLHDC1, KLHL13, KLHL2, KLK10, KLK5, KLK6, KLK7, KLRB1, KRABD1, KRAS, KRT14, KRT15, KRT16, KRT23, KRT5, KRT80, L3MBTL3, LAMB3, LAMC2, LBH, LCA5, LDHB, LGR4, LGR6, LHFPL6, LMO2, LMOD1, LONRF1, LPCAT2, LPL, LRIG1, LRIG3, LRP4, LRRN1, LTBP2, LTF, LXN, LY75, LYN, MAFF, MALL, MAMDC2, MAOA, MAP1B, MAP3K21, MATN2, MB21D2, MDN1, MEIS2, MERTK, MEST, MET, MFGE8, MGARP, MGAT4A, MGP, MIA, MICU3, MID1, MLLT3, MME, MMP7, MOB1B, MPPED2, MRAP2, MRGPRF, MT1E, MT1F, MT1H, MT1M, MT1X, MTURN, MUC15, MUCL1, MXI1, MYBPC1, MYC, MYH11, MYL9, MYLK, MYLK4, NAP1L1, NAP1L2, NAP1L3, NAP1L5, NDN, NDRG2, NEXN, NFASC, NFAT5, NFIB, NFIL3, NGFR, NHS, NIBAN1, NMT2, NNMT, NOVA1, NPY1R, NR1D2, NR3C1, NR3C2, NR4A1, NRG1, NSG1, NTN4, OLFM4, OPRPN, OSR1, OXTR, P2RY13, P3H2, PAK3, PAK5, PALLD, PALMD, PAMR1, PCDHB14, PCDHB16, PCDHB5, PCDHB7, PCGF5, PDE4B, PDE9A, PDGFA, PDGFC, PDGFD, PDLIM1, PDLIM3, PDLIM4, PDZD2, PDZK1, PEG3, PELI1, PELI2, PER2, PGAP1, PHLDA1, PI15, PI3, PIAS1, PIGR, PIK3C2G, PIK3R1, PIP, PIP4P2, PIP5K1B, PKD2, PKP2, PLA2G4A, PLAG1, PLAGL1, PLAT, PLEKHB1, PLEKHH2, PLEKHS1, PLK2, PLK3, PLLP, PLPP1, PLS3, PLSCR4, PLXDC2, PM20D2, PNMA8A, PNRC1, PODXL, POU2AF1, POU2F3, POU6F1, PPL, PPM1K, PPM1L, PPP1R14A, PPP1R14C, PPP1R3C, PPTC7, PRIMA1, PRKD1, PRKX, PRNP, PROM1, PROS1, PRSS16, PRTFDC1, PSMD11, PTCHD1, PTH2R, PTHLH, PTPN20, PTPRZ1, PTX3, PXDC1, RAB40B, RAI2, RAPGEF2, RARB, RARRES1, RASAL2, RASGEF1A, RASL10A, RASL12, RASSF10, RASSF6, RBP1, RBP7, RCAN1, RCSD1, RERG, RERGL, RFX6, RGCC, RGL1, RGN, RGS1, RGS2, RHOU, RIMS3, RIPK4, RNASE4, RND3, RNF103, RNF128, RNF145, RNF150, RNF180, RNF183, RNF217, RNF39, RNPC3, ROBO1, ROPN1, RORA, RPL31, RPS6KA3, RRAGD, RSBN1, RSPO3, RTN1, RUBCNL, RUNX3, RYR3, S100A2, S100A6, SACS, SAMD4A, SAMTOR, SATB1, SAV1, SCAF8, SCG5, SCGB1D2, SCGB2A1, SCGB2A2, SCGB3A1, SCML1, SCN3A, SCN4B, SDC4, SEMA5A, SEMA6D, SERPING1, SFRP1, SGCE, SGK1, SGMS2, SH3BGRL2, SH3GLB1, SHISA2, SIPA1L1, SKAP2, SLAIN1, SLC16A4, SLC18B1, SLC25A27, SLC25A45, SLC26A2, SLC26A3, SLC27A6, SLC28A3, SLC35F3, SLC5A1, SLC60A1, SLC6A14, SLC7A3, SLC9A6, SLPI, SMARCA2, SMCO4, SMIM10L2A, SMYD1, SNAI2, SNCA, SOCS5, SOD2, SOSTDC1, SOX10, SOX8, SOX9, SPARCL1, SPART, SPATA18, SPHKAP, SPMIP4, SPRED1, SPRY1, SPRY2, SRI, SRSF11, SRSF5, ST3GAL6, ST8SIA1, STAC2, STC2, STK17A, STOX2, STX12, STX19, SVIL, SYNM, SYNPO2, TAGLN, TANK, TBC1D4, TCEAL2, TCEAL7, TCF7L1, TCN1, TDRD6, TDRP, TENM2, TENT5B, TESC, TF, TFAP2C, TFPI2, TGFB1I1, TGFBR3, THSD7B, TIGD2, TIPARP, TLE2, TLE4, TLR1, TLR2, TM4SF1, TM4SF18, TMED6, TMEM108, TMEM139, TMEM150C, TMEM178A, TMEM18, TMEM200A, TMEM200C, TMEM213, TMEM220, TMEM231, TMEM255A, TMEM26, TMEM47, TMEM71, TMPRSS3, TMT1A, TNRC6B, TPD52L1, TPM2, TRABD2B, TRIM2, TRIM22, TRIM29, TRIM9, TRPC1, TSC22D1, TSHZ2, TSLP, TSPAN12, TSPAN6, TSPAN7, TSPAN8, TSPYL5, TTC23, TTC28, TTC32, TTYH1, TUBB2B, TUBB6, TUT4, TXNIP, UBE2E2, UBE2E3, UGT2B15, USP31, VIT, VPS13A, VPS36, VSNL1, VTCN1, VWA5A, VWDE, WASF3, WBP2NL, WDR20, WEE1, WFDC2, WIF1, WIPF3, WLS, WNT5A, WNT5B, WSB1, XYLT1, YBX3, ZBTB16, ZBTB20, ZBTB21, ZBTB24, ZBTB4, ZDHHC15, ZFP36, ZMAT1, ZNF22, ZNF300, ZNF334, ZNF33B, ZNF395, ZNF462, ZNF502, ZNF503, ZNF521, ZNF540, ZNF559, ZNF608, ZNF638, ZNF658, ZNF662, ZNF677, ZNF750, ZSCAN18

Column: 13046_2025_3568_MOESM7_ESM.xlsx-Down-regulated_DEGs-GSE134359-Down_n_1783
Genes (1135): A2M, AASS, ABCA10, ABCA5, ABCA6, ABCA8, ABCA9, ABCB1, ABCB5, ABCC9, ABCG2, ABI3BP, ABLIM1, ABO, ACACB, ACADL, ACADVL, ACSM3, ACTA2, ACTG2, ACVR1C, ACVR2A, ADAM32, ADAM33, ADAMTS1, ADAMTS5, ADAMTS9, ADCY4, ADD3, ADGRA2, ADGRA3, ADGRD2, ADGRF5, ADGRL2, ADGRL3, ADGRL4, ADH1A, ADH1B, ADH1C, ADHFE1, ADIPOQ, ADRB2, AGAP5, AGAP9, AGMO, AHNAK, AHR, AK5, AKAP12, AKAP13, AKAP6, AKR1C1, AKR1C2, AKR1C3, AKR1E2, AKT3, ALDH1A1, ALDH1A2, ALDH1A3, ALDH7A1, ALKAL2, AMOTL1, AMPD1, AMY1A, AMY1B, AMY2A, ANGPT1, ANGPTL1, ANK2, ANKAR, ANKRD20A1, ANKRD29, ANKRD36, ANKRD36B, ANO1, ANPEP, ANTXR2, ANXA1, ANXA3, ANXA8L1, AOC3, AOX1, APBA1, APCDD1, APOD, APOLD1, APP, AQP5, AQP7, ARGLU1, ARHGAP10, ARHGAP20, ARHGAP21, ARHGAP26, ARHGAP40, ARHGAP6, ARHGEF10, ARHGEF25, ARHGEF6, ARID5B, ARL15, ARL17A, ARL17B, ARL4A, ARMCX4, ARRDC3, ASPA, ATG14, ATL2, ATP13A4, ATP13A5, ATP6V0A4, ATP6V1D, AVPR1A, B3GALT1, B3GNT3, BACH2, BAZ2B, BBOX1, BBS2, BCL6, BCLAF1, BDH2, BEND7, BHLHE41, BICC1, BLID, BLTP1, BMP2, BMP5, BMX, BOC, BTAF1, BTG1, BTNL9, C10orf90, C4BPA, C6orf163, C7, CA13, CA3, CA4, CA6, CAB39L, CACHD1, CALD1, CAPN11, CAPN3, CAPN6, CAPZA3, CASP12, CASQ2, CAT, CAV1, CAVIN1, CAVIN2, CC2D2A, CCDC14, CCDC144A, CCDC158, CCDC50, CCDC8, CCDC82, CCL21, CCL28, CCN1, CCND2, CCNH, CCNL1, CCNL2, CD300LG, CD34, CD36, CD47, CD59, CDC14B, CDC42BPA, CDH19, CDH5, CDO1, CENPC, CEP112, CES1, CFAP54, CFAP69, CFD, CFH, CFI, CFLAR, CGNL1, CHD2, CHD9, CHI3L1, CHIC2, CHKA, CHL1, CHPT1, CHRDL1, CHRM3, CHST9, CIDEC, CIRBP, CITED1, CLCA4, CLDN11, CLDN8, CLEC1A, CLIP4, CLK1, CLK4, CLMP, CLXN, CMYA5, CNN1, CNTFR, CNTN1, CNTNAP3, CNTNAP3B, COBLL1, COL14A1, COL6A6, COLEC12, CPAMD8, CPED1, CPS1, CRABP1, CREB5, CREBRF, CREBZF, CRIM1, CRIPT, CRISPLD1, CRYAB, CRYBG3, CSN1S1, CSN2, CSN3, CSRNP3, CSRP1, CSRP2, CTNNB1, CTTNBP2, CUBN, CWF19L2, CX3CL1, CXCL1, CXCL12, CXCL2, CXCL5, CYBRD1, CYP39A1, CYP7B1, CYYR1, DCAF16, DCDC2, DCHS2, DCLK1, DCN, DCX, DDR2, DDX17, DEFB1, DENND2C, DEPP1, DET1, DIAPH2, DIPK2A, DIPK2B, DLC1, DLK1, DMD, DNAJC18, DOCK1, DOCK9, DOP1A, DORIP1, DPT, DPY19L2, DPYD, DPYSL2, DSC2, DSC3, DSEL, DSG1, DSG3, DST, DTNA, DUSP6, DYNC2H1, EBF1, EBF2, EBF3, ECHDC1, ECHDC2, ECM2, ECRG4, ECSCR, EDA2R, EDN1, EDN3, EDNRB, EFEMP1, EFNB2, EGF, EGFLAM, EGFR, EGR1, EHBP1, EHF, EIF1, EIF3L, EIF4B, ELF5, EMCN, EML5, EMP1, ENO1, ENOSF1, ENPP2, ENTPD1, ENTREP1, EOGT, EPAS1, EPB41L2, EPHA7, EPS8, EREG, ERG, ERRFI1, ETS2, ETV5, ETV6, EVA1C, EYA2, EZH1, F8, FABP4, FAM107A, FAM135A, FAM13A, FAM13C, FAM162B, FAM184A, FAM3D, FAT1, FAT2, FAT4, FAXDC2, FBLN5, FBXL22, FBXL3, FBXO32, FBXW7, FER, FERMT2, FGD4, FGF10, FGF2, FGF7, FHL1, FHL2, FHL5, FHOD3, FIGN, FLRT2, FMC1-LUC7L2, FMO2, FMO4, FOLH1, FOLR1, FOS, FOSB, FOXN3, FOXO1, FOXO3, FOXP2, FREM1, FRMD6, FRZB, FTO, FUBP1, FXYD1, FZD4, FZD7, G0S2, GABARAPL1, GABRE, GABRP, GALNT16, GAN, GAREM1, GAS7, GATAD1, GBP2, GCNT4, GGT6, GGTA1, GHR, GIPC2, GJC3, GLP1R, GLS, GLT8D2, GLYAT, GLYATL2, GNAI1, GNAL, GNG11, GNG7, GOLGA6L10, GOLGA6L4, GOLGA6L9, GOLGA8A, GOLGA8B, GOLGA8J, GOLGA8K, GOLGA8M, GOLGA8O, GOLGA8Q, GOLGA8R, GOLGA8T, GOSR1, GPAM, GPC3, GPCPD1, GPD1, GPM6B, GPR12, GPRASP1, GPRC5B, GPX3, GRAMD1C, GRAMD2B, GRHL1, GRIA3, GRIA4, GSN, GSTM5, GTF2IRD2, GTF2IRD2B, GUCY1A1, GULP1, HADH, HBA1, HBA2, HBB, HEY2, HIBCH, HIF3A, HIPK3, HLF, HMGN3, HNRNPA1L2, HNRNPA2B1, HNRNPD, HNRNPDL, HNRNPH1, HNRNPH3, HNRNPR, HOMER2, HOXA2, HOXA3, HOXA5, HOXA6, HOXA7, HPS5, HPSE2, HS3ST4, HSD17B11, HSD17B13, HSD17B2, HSPA4L, HSPB6, HTR2A, HYCC1, ID1, ID4, IGF1, IGF2BP2, IGFBP1, IGFBP6, IGIP, IGSF10, IHO1, IL17RD, IL1R1, IL33, IL34, IMMP2L, INSYN2B, INTS6L, IQCN, IQGAP2, IRS2, IRX1, ISM1, ITGA1, ITGA10, ITGA2, ITGA6, ITGA7, ITGA9, ITGB4, ITGB8, ITIH5, ITM2A, ITPR1, ITPR2, ITPRID1, IVNS1ABP, JAM2, JAM3, JCHAIN, JMJD1C, JPH2, JUN, KALRN, KANK1, KCNE1, KCNH8, KCNJ16, KCNN4, KCNT2, KCTD12, KCTD9, KIAA1217, KIT, KL, KLB, KLF15, KLF5, KLF6, KLF8, KLF9, KLHDC1, KLHL13, KLHL2, KLHL29, KLK5, KLK6, KLK7, KMT2A, KRABD1, KRT14, KRT15, KRT17, KRT23, KRT5, KRT6B, L3MBTL4, LALBA, LAMA1, LAMA2, LAMA3, LAMA4, LAMB1, LAMB3, LAMC1, LAMC2, LDB2, LDHB, LEP, LEPR, LGALS3, LHFPL6, LIFR, LIMA1, LMOD1, LOC647264, LONRF1, LONRF3, LOXL4, LPAR1, LPCAT2, LPL, LPP, LRCH1, LRCH3, LRFN5, LRIG3, LRP1, LRP2, LRP6, LRRN4CL, LRRTM2, LTBP4, LTF, LUC7L, LUC7L3, LY6G5B, LY75-CD302, LYVE1, MAGI1, MALL, MAMDC2, MAML2, MAOA, MAP1B, MAP2, MAP2K6, MAP7D3, MATN2, MBNL1, MBNL2, MCL1, MCTP1, MCTP2, ME3, MEIS2, MEOX1, MEOX2, MET, METTL24, MFAP4, MFGE8, MGP, MICU3, MID1, MLH3, MME, MMP16, MMRN1, MMRN2, MOB3B, MON2, MPDZ, MPZL2, MRAS, MS4A4E, MSRB3, MT1M, MT1X, MTCL3, MTHFD2L, MTURN, MTUS1, MUC15, MUCL1, MXI1, MYBPC1, MYC, MYCBP2, MYCT1, MYEOV, MYH11, MYL9, MYLK, MYO9A, MYOM1, MYSM1, N4BP2L1, NAALAD2, NAALADL2, NAB1, NALCN, NAMPT, NAP1L1, NAV2, NAV3, NCALD, NCOA7, NDNF, NDRG2, NDUFC2-KCTD14, NEBL, NES, NFAT5, NFIA, NFIB, NFKBIZ, NHLRC2, NIBAN1, NIPSNAP3B, NKTR, NNMT, NOVA1, NPAS3, NPHP3, NPR1, NPY2R, NR3C2, NR5A2, NRG1, NRG2, NT5C2, NTN4, NTRK2, NTRK3, ODF2L, OFD1, OGA, OGFRL1, OGN, OGT, OLFM4, OPRPN, OR2A4, OR2A7, OR2AK2, OR2L2, OR2L8, OR2M3, OR5P2, OR5P3, OSBPL1A, OSBPL9, OSR1, OVCH2, OXTR, P3H2, PACRG, PADI2, PAFAH1B1, PAK3, PAK5, PALMD, PAMR1, PAN3, PARD3, PARVA, PCCA, PCDH18, PCDHB4, PCDHB5, PCDHGA10, PCDHGB2, PCDHGB7, PCNX1, PDCD4, PDE1C, PDE2A, PDE4B, PDE5A, PDE7B, PDE9A, PDGFD, PDGFRA, PDGFRL, PDK4, PDLIM3, PDLIM5, PDZD2, PDZRN3, PECAM1, PEG3, PELI1, PELI2, PER1, PER2, PER3, PGM5, PHLDA1, PHLDB2, PI15, PI16, PI3, PID1, PIGR, PIK3C2G, PIK3R1, PITPNB, PJA2, PJVK, PKD2, PKHD1L1, PLA2G4A, PLA2R1, PLAGL1, PLCB1, PLCB4, PLD1, PLEKHH2, PLIN1, PLIN4, PLPP1, PLPP3, PLPPR1, PLSCR4, PM20D2, PNISR, PNN, PON3, PPARG, PPFIBP1, PPIL4, PPL, PPP1R12A, PPP1R12B, PPP3CA, PRDM5, PREX2, PRICKLE2, PRKAA1, PRKD1, PRKD3, PRKN, PRNP, PROM1, PROS1, PRR4, PRRG3, PRSS12, PTBP2, PTCHD1, PTEN, PTHLH, PTN, PTPN14, PTPN21, PTPRB, PTPRG, PTPRZ1, PYGB, RACK1, RAPGEF2, RAPGEF3, RASA2, RBFOX2, RBM25, RBM39, RBM5, RBMS1, RBMS2, RBMS3, RBP7, RBPMS, RCAN1, RECK, RELN, RERGL, RFTN2, RFX2, RGL1, RGN, RGPD1, RGPD3, RGPD4, RGPD5, RGPD6, RGPD8, RGS2, RGS6, RHOJ, RHOU, RIC3, RIMKLB, RND3, RNF128, RNF145, RNF148, RNF152, RNF180, RNF217, RNF39, RNPC3, ROCK2, ROPN1, ROPN1B, RPGR, RPL37, RPL4, RPL7, RPS23, RPS25, RPS6KA3, RPS6KA5, RRAS2, RSPO1, RSPO3, RSRP1, RUNDC3B, RUNX1T1, RYK, RYR3, S1PR1, SAA1, SAA2, SAA4, SACS, SAMD4A, SAMD5, SASH1, SAV1, SBDS, SBF2, SBSPON, SCAPER, SCARA3, SCARA5, SCGB1D2, SCGB2A1, SCGB3A1, SCN2A, SCN3A, SCN3B, SCN7A, SCPEP1, SELENOP, SELP, SEMA3C, SEMA3D, SEMA3E, SEMA3G, SEMA5A, SEMA6A, SENP6, SENP7, SERPINB5, SESN1, SF3B1, SFPQ, SFRP1, SGCE, SH3BGRL2, SH3D19, SH3PXD2B, SHC4, SHE, SHPRH, SIK2, SLC10A6, SLC12A2, SLC13A2, SLC16A12, SLC16A7, SLC19A3, SLC22A3, SLC25A27, SLC25A36, SLC25A37, SLC25A6, SLC26A3, SLC26A5, SLC27A6, SLC28A3, SLC2A12, SLC34A2, SLC35F3, SLC5A1, SLC6A14, SLC7A3, SLCO1A2, SLFN13, SLIT2, SLIT3, SLPI, SMAD4, SMARCA1, SMARCA2, SMC5, SMIM10, SMN1, SMYD1, SNRPN, SOCS5, SOCS6, SOD2, SORBS1, SORBS2, SOSTDC1, SOX10, SOX7, SPARCL1, SPART, SPATA6, SPHKAP, SPRY1, SPRY2, SPTBN1, SREK1, SRPX, SRSF10, SRSF11, SRSF5, SSBP2, ST13, STAB2, STAC2, STARD13, STARD9, STAT5B, STEAP4, STOX2, STX12, STX19, SUN1, SVEP1, SVIL, SWAP70, SYN2, SYNE1, SYNE2, SYNE3, SYNM, SYNPO2, TACC1, TACR1, TAF4B, TAGLN, TANC1, TANK, TARDBP, TAS2R10, TAS2R14, TAS2R20, TAS2R3, TAS2R31, TAS2R4, TAT, TBC1D4, TBX15, TBX18, TC2N, TCEAL7, TCF4, TCF7L2, TCP11L2, TEK, TENM1, TENM2, TENT2, TES, TESC, TEX12, TFAP2C, TFCP2L1, TFPI, TGFBR2, TGFBR3, THRB, THRSP, THSD7A, TIGD2, TINAGL1, TLL1, TLN2, TM4SF1, TM4SF18, TMEM132C, TMEM178A, TMEM213, TMEM220, TMEM237, TMEM47, TMEM71, TMOD1, TMPRSS2, TMT1A, TMTC1, TNMD, TNN, TNS1, TNS4, TNXB, TP63, TPM1, TPM2, TPO, TRA2B, TRARG1, TRIM2, TRIM29, TRIM9, TRMT9B, TRPC1, TRPC6, TRPM6, TSHZ2, TSPAN6, TSPAN7, TSPYL2, TTC21B, TTC28, TUSC3, TUT4, TXNIP, UACA, UBE2D3, UFM1, UGT8, USP44, USP53, UTRN, VEGFD, VIM, VIT, VPS36, VWF, WASF3, WDFY2, WDR59, WIF1, WLS, WRN, WSB1, XDH, YAP1, YBX3, ZBTB16, ZBTB20, ZC2HC1A, ZDBF2, ZDHHC15, ZDHHC17, ZFAND5, ZFHX4, ZFP37, ZMAT1, ZNF10, ZNF106, ZNF141, ZNF154, ZNF208, ZNF334, ZNF33B, ZNF354C, ZNF37A, ZNF436, ZNF462, ZNF471, ZNF483, ZNF502, ZNF506, ZNF514, ZNF521, ZNF655, ZNF660, ZNF662, ZNF667, ZNF676, ZNF711, ZNF721, ZNF727, ZNF774, ZRANB2
